Source: Rummagene, which extracts columns of genes from supplementary tables. Genes are given as human symbols even where the study used another organism, and not in the table's order.

Genes (78): AKT1 AKT3 BCL10 BIRC2 CARD8 CARD9 CASP1 CASP8 CCL4 CCL5 CD14 CHUK CRP CTSG CTSK DEFB1 DMBT1 FADD FOS GCH1 HMBS HSP90AA1 HSP90B1 IFNB1 IKBKB IL12B IL18 IL1B IL6 IRAK2 IRAK4 IRF5 IRF7 JUN LBP LITAF LY96 LYZ MAP2K1 MAP2K3 MAP2K4 MAP3K7 MAP3K8 MAPK1 MAPK14 MAPK8 MBP MPO MYD88 NFKB1 NFKBIA NLRC3 NLRP3 NOD1 PIK3CA PIK3CB PIK3CG PIK3R1 PRDX1 PSTPIP1 RAC1 RELA RIPK1 RIPK2 RPL4 SLC11A1 SUGT1 TAB1 TF TICAM1 TIRAP TLR4 TLR5 TMEM40 TNFRSF1A TOLLIP TRAF6 XIAP
Column: spectrum.01621-23-s0008.xlsx-2_day-Gene_description; spectrum.01621-23-s0008.xlsx-5_day-Gene_description

Paper: PMC10913435
